Paper: PMC10320295 (part 4 of 4)
Source: Rummagene, which extracts columns of genes from supplementary tables. Genes are given as human symbols even where the study used another organism, and not in the table's order.

Column: Table_1.xlsx-Supplementary_Table_5-Unnamed_19
Caption: After removing the duplicate genes, a total of 670 potential genes (FDR < 0.05, **Supplementary Table 1**)  Click here for additional data file
Genes (142): ACTB, ACTG1, ADAMTS6, ADI1, AGT, ALDOA, ATP5IF1, ATP6V0D1, C19orf12, CALCOCO1, CAP1, CAPZB, CASP2, CD84, CDH1, CDKN2B, CEBPB, CHEK1, CHODL, CIAO2B, CITED1, CNDP2, COMMD8, COPRS, CRB3, CRELD1, CTSD, CYCS, DCAF12, DDAH2, DDX21, DDX5, DDX54, ECE2, ECPAS, EDC3, EFCAB11, EFHD2, ENC1, EPDR1, FMN2, GAL3ST1, GLI4, GPN3, GPR108, GSTZ1, HAUS4, HEBP2, HERPUD1, HNRNPAB, HPX, HSD3B7, IGLL5, JUNB, KLHL29, KRR1, LAT2, LOXL4, LPCAT3, MARVELD1, MMP28, MSH5, NABP2, NDUFB10, NDUFS2, NFKBIA, NHEJ1, NIP7, NLN, NOL6, NONO, OTUB1, PCGF6, PCMT1, PFKL, PFKM, PFN1, PKM, PLEKHA1, PLEKHB2, PLIN3, PPP1CB, PRRT1, PTPN6, PYCR2, RAB33A, RAB7A, RASL11B, RBX1, RDH14, RPA2, RPL13, RPL17, RPL19, RPL23, RPL24, RPL31, RPL36A, RPL37A, RPL39L, RPL4, RPL41, RPL5, RPL6, RPL7A, RPL8, RPL9, RPLP1, RPLP2, RPS12, RPS13, RPS16, RPS20, RPS24, RPS25, RPS28, RPS3A, RPS6, RPS6KB2, RTL8C, SCAP, SH2D4A, SLC61A1, SMARCD3, SPCS1, SPINT1, SSNA1, STMN4, SYNE3, TEX264, THRA, TPI1, TPM3, TRIOBP, TUBB, VCAM1, VPS72, WDR25, WWP2, XRCC6, YBX1, ZNF556

Column: Table_1.xlsx-Supplementary_Table_6-Unnamed_1
Caption: After removing the duplicate genes, a total of 670 potential genes (FDR < 0.05, **Supplementary Table 1**)  Click here for additional data file
Genes (33): APOC1, APOC2, ASPHD1, AZGP1, BEST3, C1QTNF4, CISD1, CNTNAP1, CR1, CTSH, DNA2, DNAH11, DOC2A, ERBB2, ERC2, GPR17, HLA-DQB1, HLA-DRA, HLA-DRB1, IBSP, IL34, INO80E, IQCK, KCNC2, NSF, OARD1, PRSS35, RAB8B, RGS5, RIN3, SEZ6L2, SLC4A8, SNX32
